Paper: PMC12022141
Source: Rummagene, which extracts columns of genes from supplementary tables. Genes are given as human symbols even where the study used another organism, and not in the table's order.

Column: 41587_2024_Article_2382.nxml-Table_1-Targeted_caller
Genes (6): GBA1, LPA, CYP2D6, CYP2B6, CYP21A2, SCN2A

Column: 41587_2024_2382_MOESM3_ESM.xlsx-S11_Variants_in_CMRG-Unnamed_3; 41587_2024_2382_MOESM3_ESM.xlsx-S14_SV_in_12_CMRG-Unnamed_3
Genes (11): TRAPPC10, KMT2C, MAP2K3, U2AF1, CBS, KCNJ18, DGCR6, CRYAA, PRODH, DNMT3L, KCNE1
